Gene lists read by software from the paper's tables and supplementary files (Rummagene). Names were converted to human gene symbols, whatever the organism studied; row order is not kept.

Genes (18): RPS29, RPS25, RPS26, RPS15, RPS13, RPS20, RPS27, FAU, RPS5, RPS19, PSMD1, RPS23, RPS21, RPS24, RPS17, RPS28, RPS16, RPS18
Column: 41467_2019_9656_MOESM4_ESM.xlsx-Supplementary_Figure_3f-Weight_grams; 41467_2019_9656_MOESM4_ESM.xlsx-Supplementary_Figure_3f-Weight_Normalized_to_Day_0
Caption: available from the corresponding author upon reasonable request. Source data underlying graphs in Figs. **1**  Source Data

Paper: PMC6458184
